Paper: PMC5712187
Source: Rummagene, which extracts columns of genes from supplementary tables. Genes are given as human symbols even where the study used another organism, and not in the table's order.

Column: 12894_2017_Article_300.nxml--Gene_Symbol
Caption: We further investigated the SNPs within 3**2**  Genes and SNPs common to patients with CAKUT accompanied by cryptorchidismSMAD4ITGA8GRIP1FREM2FREM1TNXBBMP8BSALL1
Genes (8): BMP8B FREM1 FREM2 GRIP1 ITGA8 SALL1 SMAD4 TNXB
